Paper: PMC9873349
Gene lists read by software from the paper's tables and supplementary files (Rummagene). Names were converted to human gene symbols, whatever the organism studied; row order is not kept.

Column: fncom-16-1095676.nxml--Target_name
Caption: > 0.2, we identified seven hub genes from the magenta and yellow modules, respectively (**Table 3**)  Magenta and yellow modules Hub gene’s MM and GSDGAT2HCKMBOAT7RNF24FOSL2GPR97TLE3C15orf39LILRB1LSP1RHOGRPS6KA1SIPA1SLC15A3
Genes (8): SIPA1, SLC15A3, LILRB1, MBOAT7, TLE3, GAPDH, LSP1, RNF24

Column: fncom-16-1095676.nxml--Gene_symbol
Genes (14): FOSL2, RNF24, PRMT2IP, RPS6KA1, LILRB1, MBOAT7, ADGRG3, HCK, SIPA1, RHOG, LSP1, SLC15A3, TLE3, DGAT2
